Gene lists read by software from the paper's tables and supplementary files (Rummagene). Names were converted to human gene symbols, whatever the organism studied; row order is not kept.

Genes (18): SPR, RBM17, S100A14, HMOX2, SNRNP70, RBM12, UBE2H, EDC3, THUMPD1, PXDN, ARAP1, ZFR, MCM6, ICAM3, PRPS2, NT5C3A, CDC5L, MX1
Column: CTM2-10-e106.nxml--Gene_symbol
Caption: in identifying potential biomarkers that enable detection of the disease at an earlier stage. **2**  Top 18 potential early stage‐specific proteins. These proteins were quantified in all tumor samples from early‐stage ADC but not in their matched normal samples. The log2‐fold changes (FC) indicate that their intensities were higher in early ADC than in advanced ADC. ON/OFF: proteins quantified in early but not in advanced stage ADC samples. All proteins presented an adj. P‐value < .01 (T‐test_Early vs Advanced ADC)ARAP1ZFREDC3HMOX2NT5C3APRPS2ICAM3MCM6SNRNP70CDC5LRBM12RBM17S100A14THUMPD1MX1UBE2HPXDNSPR

Genes (1549): NDRG1, TXNDC5, DST, ABI3, ACO1, PSMC6, SRRM2, SNRPA1, TUBA4A, LYPLA1, ME2, CNPY2, MIEN1, CISD1, MUC4, EPS8L2, MRC2, HSD17B4, RPL7A, CLIC1, PSMD1, DDT, HMGB3, RPS21, DMTN, ECI1, BASP1, MCM3, CTSG, PSMD8, SAMHD1, EPHA2, LSM7, CNN2, ABCE1, LSM5, EHD2, CFL1, PABPC1, ABI1, RNPEP, POSTN, GTF2I, ARHGAP17, EFEMP2, CIRBP, PDP1, DMBT1, STIP1, IARS2, DCPH1, CMA1, CKAP5, EHD1, DPYSL3, GMPR2, APOD, CLEC3B, RAB1B, GLTP, PPM1G, SFN, TTLL12, MX1, CGN, RPS25, EDF1, TPD52L2, MLPH, RRBP1, DARS1, FBP2, MXRA5, GANAB, P4HB, MAPK1, USP14, FKBP9, AP3B1, SF3A1, SSB, NUP88, MTFR1L, PABPN1, FBXO7, ATP5PO, RRAS, APOA1, ATP6V0C, ALDH1B1, PON1, SP100, PSMA1, SERPING1, DPY30, CNPY3, HSPD1, ALB, RPS7, UCHL1, CAPN2, RPS14, PLPBP, LSM8, EIF2S3, PGM3, ARF5, FGG, GLRX3, TXNL1, COL6A1, TRAP1, CLIC5, ECH1, ATP6V1H, CCDC50, TRA2B, TMF1, PGM5, SNRNP70, BDH2, ADD1, KRT4, ANXA7, NPEPPS, GLB1, HNMT, RACK1, RPS17, AHSA1, THBS1, FBL, DNAJC3, FASN, CHIT1, HARS1, ARHGEF1, H1-0, PSMD13, APOC2, ACTL6A, S100A10, RPL22, SRSF6, RBBP7, HYOU1, ADK, SRSF9, EPB41L5, HCLS1, PRPF19, SPTBN1, IDH1, TESC, LPA, NRDC, AGT, F12, GNG11, HPGD, GFUS, GSR, BOLA2, NNMT, SKP1, SF3B2, UBE2M, OCIAD2, ILF2, POTEI, VARS1, HADH, SIAE, CYC1, MAPRE1, EEF1G, TSTD1, VAPA, CD2AP, C12orf57, HPRT1, SLC35B2, NDUFAB1, RAB18, RPL32, RPLP1, XRCC5, KRT9, NDUFA5, CBX3, TPPP3, DYNC1LI1, DHX15, GET3, CDK5RAP3, SLK, SNCA, SPARC, NUMA1, STOML2, RABEP2, EPPK1, LAP3, ASAH1, ARF4, NID1, VDAC1, RPS5, SLC4A1, PIP4K2A, MMRN2, HNRNPU, LZTFL1, MMP8, ANK1, GYPA, CFH, C7, SPINT1, ZC3H4, IDH3B, FHL2, PITPNB, ABCA3, COL6A6, PAPLN, CDC42BPB, BRK1, CP, CLIP1, HPCAL1, IMPA1, SSR1, BPNT1, SERPINF2, PRPF40A, NSFL1C, AP3D1, SUPT5H, AHNAK2, LRBA, ARHGAP18, IDE, EIF3I, EEF1D, APOA2, TFRC, SERPINA7, YBX1, PF4, USP47, GOLGA2, MUC1, CNRIP1, ACTB, SLC25A3, PEX19, TIAL1, DDAH1, EPRS1, CCDC6, WBP11, STMN1, ATL3, NEDD8, FXR1, NCKAP1, RANBP2, FLOT1, POR, EPB41L2, ILK, ANKFY1, BPI, IDI1, PFDN4, GALK1, A2M, P4HA1, PURA, HNRNPA1, LLGL2, NQO2, TINAGL1, EIF4EBP1, CLIC3, S100P, ELAVL1, HNRNPA2B1, EIF5B, ITGA6, SCARB2, GBP2, USP7, ITGA2, IFI16, PURB, FBLN1, PRG2, MRE11, PLEK, DLAT, FUS, SYPL1, PSMB8, HSPB8, IGLL5, EPN1, CHD4, CYBB, AQP1, DDX17, EEF1A2, PLTP, HP, RAB7A, RCC2, ERO1A, CLINT1, ATP5PB, PTBP1, GIMAP8, PBDC1, MTDH, KRT5, SRRM1, KRT2, FBLIM1, FHL1, TMSB10, AHSP, ATP5PD, RRAS2, PPIB, PPP1R7, RPS6, MAT2A, FGB, GDI2, HNRNPL, TUBB6, FAM114A1, PPBP, PRG3, PSMA6, EIF3F, IARS1, NDUFA8, TGOLN2, IRGQ, PFN1, LRP1, PGLS, SYNGR2, OSTF1, SEC23B, PLCB2, DBN1, HBB, GUCY1B1, SAR1B, STRAP, CD163, TUBB2A, LDHB, CKAP4, ITGAX, RPL12, NME1, BLVRA, SART3, TCEA1, TKT, MYADM, G3BP2, RBX1, PPA2, GNB4, WASF2, CCT8, AKR1C1, SNRPD3, GLS, SUN2, CLDN3, SEC63, FBLN2, VBP1, ICAM3, MTAP, PSMA7, TRMT112, SPTB, AP1M1, INPP4B, SRRT, HDHD5, ANP32B, COMP, USO1, ARAP1, TSN, TSPYL5, UBE2G1, CD63, RPS15A, TUBA1C, PDIA5, ADIRF, BAX, CSE1L, DUSP3, PSMD12, HSPA4, CBX5, CRIP2, HNRNPK, APOB, ORM2, PATJ, KIF5B, MYOF, LAMTOR5, SF3A3, UGDH, U2AF2, ATP5F1C, SLC25A11, HMOX2, TJP2, ALYREF, DPYSL2, NPM1, UFL1, UBXN7, SMU1, MYH10, FABP5, AGER, NUCLEOLIN, SNRPD1, CDA, PTPRC, EIF3G, UQCRC1, BAG6, DDX1, RABGGTA, MFAP5, ANLN, ACADS, MAGED2, CRK, EWSR1, LMNB2, PDAP1, DNAJC8, RIC8A, CTSA, SNRPF, PCBP1, PGLYRP2, PPP1R14B, FMNL1, PUF60, ESYT2, RDX, GATD3, CPSF6, ILF3, TCEAL4, PSMC5, CHERP, EMD, POLR2I, CST3, GBF1, EEF2, HINT1, ARFGAP2, XPO1, SLC25A5, QKI, APOL2, HMGCS1, UFC1, RPS9, LTBP1, LRRFIP2, EFHD2, AIFM1, CYB5A, ATAD3A, S100A14, S100A4, ALDOA, VTA1, QNG1, PRCC, RPL27, EIF4H, RPL11, FKBP5, NUP107, DNAJA1, CCN5, SNRNP200, PYCR1, MIA2, PDCD6, NUCB2, TXN2, RPS28, PSMB2, ETFA, TAF15, MRPL50, PRPS1, TCP1, TRAFD1, ANXA5, UFD1, EMILIN1, PITRM1, TXN, GGH, NES, OAT, CTSC, GBA1, NPNT, MCAM, CDC5L, DSG2, GOLIM4, ZNF207, SERPINA1, LAMA3, SEC13, MOGS, MARCKS, RPL13A, NCK2, HSP90B1, PPP3R1, CAD, TNXB, PRMT5, NDUFV2, AMACR, RBM25, HMGA1, F13A1, PSME1, MCM6, CAMK2D, STX6, COL1A1, UNC45A, RCC1, ANXA3, RPL21, FKBP4, STAU1, CDH11, VPS4B, OPA1, AMBP, SND1, GCA, THOP1, EPN2, PAIP1, SVIL, CTH, APOM, GLOD4, CYRIB, CALR, RALA, ACOT13, PPM1A, TPMT, EIF2AK2, PRDX1, KLC1, LAMP1, CEACAM6, KARS1, DNAJB11, ATP1A1, MPST, MSLN, EIF4B, HDLBP, EIF2S2, DCN, HSPB6, PMM2, FHL3, PAFAH1B1, LIMCH1, CTTN, TARS1, CDC42, MYH11, DBNL, LGALS3BP, RPLP2, FLYWCH2, RPS2, ACIN1, SEC24A, PXDN, PNN, CEBPB, SEC61A1, NNT, PSMC2, IPO7, EIF2S1, TCOF1, UBA6, UQCRH, YWHAZ, TMED3, PLS3, MFAP2, EVL, RPL3, CRABP2, VPS26A, CORO1A, PRPS2, MCFD2, PADI2, KGD4, ALOX15, MECP2, ACAP2, FH, RCN2, SEC23A, HBZ, GPD2, DCTN1, AKR1A1, SCGB1A1, FAM50A, CCDC47, ARPC5, APOH, CNP, TPD52, LAMA4, CTBP1, COX6B1, SNRPE, AHCY, PFDN2, DDX3X, FCGBP, OPTN, INF2, HMGB1, TMED4, AARS1, SNRPA, BROX, SCFD1, ACSF2, TPT1, IFIT5, SPCS2, NDUFS2, ALDH1L2, APRT, APP, TIMM13, RRM2, RPLP0, AZGP1, MFAP1, AK1, SUPT16H, MT-CO2, SRP72, DAB2, SON, HSPH1, PALLD, OXR1, SF3B6, OGDH, COPS4, PPM1F, RCSD1, ADAR, SF3B5, LGALS3, DDX21, GOLGB1, UGGT1, ACTN4, RAP1GDS1, PRDX3, CBR1, DNPEP, SCAMP3, TIMCC, DPP7, PREP, EIF2A, CCT5, SUCLG1, RPL6, ALAD, DEFA1, PDIA3, PYM1, HSPA8, COX7A2, MISP, GRN, BCAT1, RPL10A, UBAP2L, SORD, EIF3H, CD59, RAB14, ATP5F1A, BOLA1, CBX1, BCAP29, RPL23A, SMC1A, RBP4, SCAMP2, SERPINF1, EPCAM, LMAN2, OGN, UBQLN2, PROS1, PSMD14, SELENOM, PRDX5, PPP3CA, IGF2R, AP2A1, HDGFL2, PEF1, DENR, ITIH4, COX17, OLA1, PBXIP1, VAMP3, DYNC1LI2, FTL, C4B, UFM1, PDHB, GORASP2, FUBP3, BPGM, PSMC1, COPE, DDX6, HNRNPA3, S100A16, UQCRFS1, FUBP1, EIF3M, RAB35, GAA, CRELD2, PCDH1, ARRB1, BIN1, NAPA, BCLAF1, BAG2, TLN1, BGN, TPI1, VASP, EML4, SH3GL1, SUB1, S100A11, IGF2BP3, TUBB4B, CHMP2A, ERH, TUBB, QDPR, PRMT1, RPL8, G3BP1, SRP9, ENOPH1, ATG3, SCIN, APPL1, NUP205, ARSA, CDH1, ITGB1, TBXAS1, ARL6IP5, EML2, UBQLN1, ACAT2, SEC11C, LIMD1, HNRNPH1, CPS1, ARCN1, UBE2E2, NARS1, DNM1L, TTC1, TPM1, COMMD6, OLFML3, FLOT2, YTHDF2, COL6A3, STT3A, ATXN2L, RSF1, MYO18A, SERPINH1, IVL, VAC14, BTF3L4, HSPB1, AGPS, ESYT1, SHMT2, UBQLN4, P4HA2, ISY1, IL16, ADH5, OTUB1, LMAN1, CWC15, EIF3C, VCL, STAT3, LAMA5, SERPINB3, ALDH1A3, PPP1CB, SRSF2, RAP2B, OXSR1, PLOD2, GYG1, THUMPD1, ARL1, EFHD1, RBM39, TM9SF2, NAMPT, HEXA, WDFY1, RPL13, SORBS3, FMOD, CRYZ, EIF3L, CAPNS1, JUP, DHX9, HNRNPUL1, SDF4, PSME3, UBE2V1, C1QBP, TRADD, GLRX, FBN1, PHB2, UPF1, CHMP4B, PAK1, LDHA, CAPN1, FKBP3, RGS10, HTATIP2, ELOC, DNASE2, TALDO1, ATP6V1E1, RCN3, RPSA, GNB1, EIF4G1, PCBD1, NUCKS1, ALDH6A1, SH3BGRL3, EDC4, TIMM50, EIF4E, TERF2IP, BCAM, EIF3J, TSG101, PYGL, IFIT3, PDLIM2, RBBP4, DARS2, YWHAE, LMCD1, IGFBP7, PIN1, RPL10, PCNP, HLA-DRB1, TRA2A, FARSA, CS, YAP1, CCT6A, AP2B1, RPL30, SLC7A5, MACF1, PDXDC1, CTSB, NIPSNAP1, LRRFIP1, GSTM3, NUTF2, AKR1B1, SERPINA6, GRHPR, ZC3HAV1, RPL28, ENTPD1, ALDOC, GNAI2, CES1, GPI, GOLPH3, ACSL4, DTYMK, ZNF185, GPX3, PGRMC1, YWHAB, DDAH2, KRT10, HLA-DRA, TMSB4X, PLXDC2, PSMD5, SNCG, ITIH2, MAP4, ZRANB2, UQCRC2, SYNCRIP, RPL5, ENSA, TXNRD1, SNRPD2, EFEMP1, CETN2, RPA2, THOC1, PFDN5, RPS13, RPS8, GBE1, EIF4A2, GLRX5, PLBD1, SHTN1, TYMP, VCAN, DFFA, ITGB2, NENF, C1R, SERPIND1, SLC25A24, SLC16A3, PARVA, PPA1, RPS23, YWHAQ, ZFR, COX4I1, MESD, PGAM1, PECAM1, PUS7, ARHGEF2, PPP1R2, SUGT1, COL6A2, GMIP, NUP214, RAB8A, NCF4, PRKACA, GALM, COPZ1, CA2, ASPH, RAVER1, PRELP, YWHAH, IFI30, SAA4, ANXA4, ADPRS, MCMBP, CLC, WDR1, CTNNA1, RNH1, KRT17, CA1, FERMT2, ADD3, KPNA3, ENO2, ADH1B, GOT1, SERPINA4, NSUN2, C3, GPX1, ARPC3, DUT, TPM3, FAM114A2, TOMM22, SQOR, LIN7C, DDX39B, TBCB, ETF1, GPATCH8, CAVIN2, TNPO1, DDX46, CSTB, RPN2, EPX, HMBS, KHSRP, RBM12, SRSF5, RHOA, KRT8, SPATS2L, NUP62, SSRP1, KHDRBS1, SPTA1, SLC2A3, ADA, COPB1, AOC3, DIABLO, PARP1, CD34, POTEF, ACTR1A, GMDS, GOLGA3, PRPF4, EIF1AX, SEC31A, TUFM, ATP5MF, PDLIM5, SF1, TFAM, RAN, PAFAH1B3, PEBP1, GMPS, RPS4X, SART1, NUDT21, NSF, PNPO, NAP1L1, WNK1, RBM8A, THBS2, NCF2, CLIC6, MMP2, CMPK1, SEC24B, SRSF11, JPT1, LMNB1, TPSB2, PALM2AKAP2, KRT18, SEC16A, SAFB, PRDX4, PRKAR1A, H2AC21, ANXA2, PSMD9, LTA4H, EHBP1L1, RPL35, GNAI3, CD109, SEC23IP, C4A, NOP56, C4BPB, AFM, DTX3L, RO60, MPRIP, OSBP, PTK7, CNBP, NEXN, ACBD3, TRAPPC3, KPNB1, SELENOP, RANGAP1, ADI1, TXNL4A, ADSS2, UCHL5, APEX1, ACOT9, MDH2, SLC34A2, AKAP8L, PDCD4, S100A13, PAFAH1B2, GMPPB, ACAD8, CPNE3, APOC1, CCAR1, AIMP1, APOA4, DES, VAMP7, REEP5, CRYAB, MUC5AC, APOE, TPP2, SDCBP, MTPN, TBC1D15, LUM, TTR, EHD4, TXNDC12, GSTK1, FAH, PDCD5, PPIL1, PSMB1, HUWE1, MSN, F2, ASPN, CAV1, PPP2R5D, FAM120A, GPS1, SYMPK, TOP1, GTF2F1, RPS3A, PDIA4, CD44, ITGA1, MCM2, PRKDC, RAB1A, TBCA, TMOD3, MRPL12, HSD17B10, HBA1, CNN1, GCN1, BANF1, PSME2, NOLC1, CALU, NEBL, NDUFS1, ABLIM1, RPE, COL3A1, SLC25A1, TF, VPS28, KANK2, DSP, PABPC4, RPL4, COL1A2, CAVIN1, PLG, LIMS1, ATP2A2, SGTA, TIMP1, RABGGTB, PSMB6, EEF1A1, PSMB5, TNS1, TMX1, UBE2O, BLVRB, HBD, COPB2, HSP90AB1, TMA7, PSMD7, PRDX2, ITPR3, EPB41L1, TUBB3, DAD1, RAD23A, EIF4A1, BCAS2, NONO, RPS27A, HS1BP3, HNRNPC, BPIFB1, BTF3, HDGF, PGD, M6PR, XRCC6, HINT2, SLC25A4, TOM1, GFPT1, AMPD2, KRT15, TCERG1, SLC2A1, EIF5A, SFPQ, TWF1, HLA-DRB4, GPD1L, COXFA4, GSS, C4BPA, SNX12, THRAP3, RPL7, RAD50, MATR3, H1-5, FBLN5, CLIC2, UBE2H, DPP4, SFXN1, MTHFD1, ORM1, UBE2L6, IPO5, RAP1A, VTN, RAC1, NOP58, SERBP1, CLIP2, VPS35, RUVBL2, VPS29, GNS, CCT3, NHERF2, AAMDC, PAK2, PFKFB2, TACC1, ARPC2, HSPA5, ROCK2, TWF2, ALDH1A1, ELOB, LAMTOR1, TIPRL, ARF3, LRRC47, CCT7, DBT, CD99, EIF3A, EEA1, PPP1R18, HCFC1, LGALSL, SRP68, CSRP1, C8B, STX12, HPR, PSMA5, MRI1, GCLC, GOT2, ALDH18A1, CANX, ENO1, XPNPEP1, LAMP3, NT5C3A, GAPDH, LUC7L2, PGM2L1, HSPA9, TNC, MAP1B, RAB2A, SERPINC1, MCCC1, STIM1, HPX, SRSF10, ZC3H15, ACLY, MTA2, QSOX1, MFAP4, SNX5, PPIA, PDIA6, BCAT2, SPCS1, TAX1BP3, TIMM8B, DLST, AP1B1, DECR1, PRKCSH, AK2, AFDN, ARHGDIB, SDHA, CAPRIN1, SELENBP1, GSTO1, NIBAN2, WDR43, HRG, RNPS1, GDI1, STAT1, VCP, PCOLCE, PPP1R11, ATP6V0A1, RCN1, ATOX1, OAS3, RBP1, TMED10, PSMD2, LUC7L3, HNRNPD, SRSF1, NFU1, CCS, MYCBP, VWF, REXO2, MCM4, AHNAK, CAPG, PSMD11, PC, EDC3, FGA, EPB42, CAT, SRSF7, DNAJC9, BZW1, SGPL1, ASRGL1, ITGAV, CASP1, EIF2B1, CPOX, BMP2K, ALDH2, ABRACL, ADSL, CA3, DNPH1, CALD1, SEH1L, PLOD1, A1BG, NUP153, HTATSF1, IL33, SMS, EIF1B, WFDC2, PSMB7, NAPRT, TSPO, TRIM28, EIF5, ERAP1, GPD1, HIBCH, PARK7, CHMP1A, LGALS9, CASP6, AKR1C3, LGMN, PFKP, EIF4G2, MYDGF, FARSB, SUCLG2, DNAJC13, DTD1, PSMC3, API5, UBA1, TOMM70, DCK, PCYOX1, UBA2, RPA3, PSMD3, PCK2, ATP5F1D, SRSF3, IGLL1, STARD10, CRTAC1, SPR, FABP4, TXNDC17, HEXB, PRRC1, ELP2, C8A, ANP32E, PGK1, PTMA, MYL9, TOR1AIP1, MARCKSL1, CPA3, PYGB, PRX, SRP14, OLFML1, VAMP8, SOD3, CSK, RAB5C, NAT10, SCRN1, WBP2, SUMF2, GLG1, NUBP1, CRIP1, KRT1, MYO1B, NDUFS8, HMGB2, GRIPAP1, CPN2, TRIOBP, PAXX, DDB1, GPX4, RPS11, PCNA, NUCB1, PSMD6, WFS1, SRM, COPS6, SFXN3, DPT, SEC61B, HAGH, LRPAP1, COMMD3, SOD2, CORO1B, STAMBP, DDX5, CYFIP1, BACC1, COPG1, RPL17, IPO9, PSMA3, BSG, RBM17, SMNDC1, TARDBP, GSPT1, PRRC2C, CARD16, FKBP10, COL4A1, TMED2, SMARCA5, CD5L, SPTAN1, SAE1, RPS10, PAICS, ARHGAP1, SMARCE1, SEC24D
Column: CTM2-10-e106-s004.xlsx-TablaS2-Unnamed_2
Caption: Supporting Information  Click here for additional data file

Genes (355): AP3D1, CBX5, PFKFB2, CAVIN2, AOC3, EIF2S2, MCM6, HMGCS1, UQCRH, CLDN3, FKBP9, RPL8, SLC35B2, LSM7, OGFR, FABP5, PSMD7, MIA2, NDUFA5, EPX, CPSF6, HUWE1, TIMM50, PRPS2, TMX1, ADK, PBDC1, PPP3R1, PUS7, STARD10, PDXDC1, S100A14, RBM12, NAMPT, NDUFS1, C1QBP, ASPH, EEF1A1, APOA2, DNM1L, ARAP1, SEC24B, GLTP, ZNF185, NOP58, GCN1, NEDD8, SRP14, PLOD2, PPP1R14B, TRA2B, CA3, RSF1, HNRNPA1, RABGGTA, RPL3, FUBP3, C8A, MLPH, P4HA1, RANGAP1, IMPA1, RHOA, LUC7L2, UBE2V1, QKI, IARS2, SEC23B, EFHD1, ATL3, BOLA1, PAK2, SGTA, GLOD4, HNRNPA2B1, S100A13, EIF3G, MX1, HYOU1, MRPL12, SSRP1, FBP2, MFAP5, SNRNP200, BCAS2, NOLC1, RAN, PAIP1, LGMN, UBE2L6, TCERG1, DDX5, RPL11, ASPN, UFL1, ADH1B, POLR2I, NPNT, VDAC1, CRABP2, CNPY3, ANP32E, LIMS1, GNS, HMOX2, NDUFV2, HLA-DRB1, AGER, UBA6, TUBB3, MCAM, BCAT1, IL16, EHD2, HBD, NUP205, EPB42, PSMB8, CD34, SUPT5H, RCN2, LYPLA1, TIAL1, SPTB, SRRM1, PGM2L1, HDGFL2, APRT, CDC5L, SYNCRIP, EPN2, PABPC1, ACSL4, PPP2R5D, RPL6, HNRNPC, AHNAK2, SNRNP70, SCAMP3, COMMD6, CAVIN1, FLOT2, DAD1, HBA1, TSPYL5, VAMP7, PON1, SEC63, CARD16, HLA-DRB4, RBM17, TPD52, DDX21, HP, KRT8, ICAM3, CAD, FKBP10, TUBB2A, MCFD2, ANK1, CEBPB, DPP4, EIF5B, MRTO4, S100A16, PPM1G, ACTL6A, REEP5, GRIPAP1, CA1, DSP, NQO2, HMGA1, PCNA, PRPF40A, GYPA, MAPK1, TINAGL1, TRADD, CLIC6, DTYMK, DCN, OLA1, EIF3L, PRRC2C, RPS4X, CNPY2, C4A, MCM4, ERH, SLC25A24, CCDC12, LIMS2, ATP5MF, CLIC5, EWSR1, COPB2, ACBD3, NFU1, SNRPD2, TUBA1C, AQP1, PSMC2, THUMPD1, IFI16, BTF3L4, MMP2, DNAJB11, GPX3, CLIC3, SRRM2, NRDC, SNRPD1, TRA2A, EPCAM, KRT10, PIP4K2A, ALDH18A1, EIF4EBP1, U2AF2, PXDN, S100A10, LACTB2, TBXAS1, UGDH, SERPINH1, PUF60, AMACR, MRPL50, NPM1, RPS28, ECH1, PMM2, ACIN1, GPX4, UBE2H, DDT, GNPDA1, RPLP1, RABEP2, PPP6R3, SAFB, EIF2AK2, VAPA, LUM, GORASP2, VAC14, DMBT1, DYNC1LI2, SCGB1A1, RPL21, SRSF6, FHL3, ARSA, BAG6, BPIFB1, TCOF1, GOLM1, CDH1, JPT1, AIMP1, ZFR, DSG2, DYNC1LI1, KANK2, SEH1L, ERO1A, THBS2, GMPPB, ACTB, OLFML1, RPS8, MUC1, SPARC, TESC, FMOD, ADI1, SRSF3, PRCC, CDC42BPB, CPS1, RPS23, HMGB3, COX7A2, MRC2, APOB, GSS, EEF1A2, C7, DMTN, EIF3M, ATP6V0C, RPL13A, PRDX1, PYCR1, NSUN2, PAPLN, WDR43, CIRBP, IGF2R, APOC1, NNMT, NEXN, NAT10, DTX3L, TERF2IP, TIMP1, PF4, NUCKS1, SRP68, PNPO, CTTN, ITPR3, DEFA1, SART3, CWC15, COPZ1, IVL, RAB3GAP1, MYL9, RPL27, GPD1, RAC1, FABP4, GYG1, SRSF5, PAFAH1B3, UBAP2L, PRPS1, TNC, PRELP, KRT2, EDC3, COL6A6, PNN, FUS, MYO1B, NIPSNAP1, LGALS3BP, GLRX3, EPN1, UFD1, MYH10, GLRX5, GGA1, PSMD14, TNXB, SEC13, NT5C3A, GBA1, SPR, HSPH1, PPP1R2, RPL10
Column: CTM2-10-e106-s004.xlsx-TablaS2-Unnamed_8
Caption: Supporting Information  Click here for additional data file

Genes (355): SH3BGRL3, ANLN, DST, CLIC2, GOT1, EIF3I, MRI1, CHMP1A, COX6B1, FAM114A1, GNAI3, PUF60, TUBB4B, HMBS, LMAN2, RPS13, RPS28, PYGL, TMED4, PSMD13, KRT4, MSLN, BCAT1, IPO7, UCHL1, CAVIN1, MFAP4, SEC23B, COMMD3, TNXB, AGER, ATP1A1, FLYWCH2, HTATIP2, ATOX1, HNRNPUL1, AIFM1, CA1, VCAN, SORD, EIF2S3, TIMM13, RPS23, SUN2, ACTL6A, DNAJC8, RHOA, ERO1A, XPO1, PSMC1, GBF1, ALDH1L2, S100P, PCDH1, CRABP2, ALOX15, ECI1, GOT2, GTF2I, SAR1B, CCDC50, PIP4K2A, ACAP2, CCN5, AHSA1, SRSF10, ASRGL1, TBCB, THOC1, IVL, TACC1, TRAP1, TRA2A, PSMD3, TCOF1, MTPN, HMGB3, PRPF4, NNMT, SPINT1, SLC7A5, RPL13A, H1-5, CHMP4B, SRRT, STMN1, FUBP1, APPL1, MUC4, OSBP, P4HA2, CRELD2, TUBB3, GNPDA1, GOLIM4, STRAP, PRDX1, HMGCS1, TMSB10, COMP, BCAS2, RCN3, FLOT2, AIMP1, PYCR1, EIF1AX, PPM1F, FARSA, PGRMC1, NFU1, NUP214, ADH1B, MUC1, MXRA5, NDUFAB1, SPCS2, NSF, LIMS2, UBA6, SKP1, TRADD, EHD2, C7, NENF, MMP8, NOP56, HBZ, ZNF207, CSE1L, PLPBP, FGA, WFS1, ERAP1, APOC2, DSP, JPT1, MESD, FABP5, TRAPPC3, TBC1D15, ACADS, MPRIP, USP47, GOLGA3, BCAP31, NDUFS2, ANP32B, AMPD2, PEF1, FARSB, SLC34A2, HBA1, GTF2F1, SEH1L, EIF2B1, SUB1, GALK1, CLIC5, SART3, FHL1, PREP, TIMM50, TESC, DNAJC13, NDUFS1, ENO2, GCLC, DNAJA1, S100A16, DMBT1, RPLP1, NUP153, GBP1, PTK7, EEF1A1, IGF2R, QSOX1, PGM2L1, RPL17, PSMB5, ALDH18A1, PPBP, PPP1R14B, PSMB2, SERPINF1, BAG6, SHMT2, SLC25A4, TOMM22, UQCRFS1, ARHGEF2, TARS1, VAMP8, TFAM, CA3, FABP4, MYO1B, MRPL50, SON, EPS8L2, ARCN1, IFIT3, COPE, AP2A1, ARSA, PRKDC, TCEA1, CHD4, UBQLN1, THRAP3, WNK1, CBX5, FAM177A1, RPL28, CD34, PARP1, DR1, IPO9, FKBP10, PFKP, GOLGA2, CANX, MARCKSL1, AHNAK2, UQCRC2, RALA, RPLP0, COPS6, RAB3GAP1, MTA2, POTEF, SSRP1, KRT15, OXSR1, FBL, CPS1, SAE1, SNRNP200, P4HA1, SMC1A, SEC23A, MLPH, PSME3, RCC2, HBB, PSMD11, GSTM3, DNAJB11, CAVIN2, SLK, BZW1, PRRC2C, RPLP2, GLRX3, RPS11, BASP1, RRM2, ENO1, ATL3, GNG11, C1QBP, TRA2B, INPP4B, PCBD1, BSG, SCIN, DPP4, ABCA3, MYO18A, NUBP1, RIC8A, EIF5, SET, PTPRC, RPA3, CYB5A, TIAL1, NIPSNAP1, NOLC1, CSK, ANK1, RAB18, BRK1, RPS15A, CNRIP1, TUBA1C, BPI, NCF4, ZRANB2, PPM1A, RAB35, LYPLA1, ISY1, ACAD8, MTDH, PRG2, GNB4, SEC24A, DDAH2, HBD, SLC2A3, VARS1, TFRC, ELOC, APOC1, GMIP, TMED3, CLDN3, IARS2, NAMPT, API5, SRM, DSG2, ITPR3, UGDH, ARHGEF1, KRT2, SQOR, PLCB2, RPL7, COL6A6, HINT1, PSMD5, TUBA4A, NNT, MCM2, DHX9, TPSB2, LRRFIP2, BCAT2, DMTN, ARF4, PABPN1, OLFML1, DNM1L, VAPA, CMA1, GFPT1, TPPP3, LUM, LSM7, UFL1, EPB41L5, DHX15, TCERG1, GCN1, NOP58, PIN1, TPMT, EMILIN1, FAM50A, PRX, CTSB, SCRN1, THBS2
Column: CTM2-10-e106-s004.xlsx-TablaS2-Unnamed_17
Caption: Supporting Information  Click here for additional data file

Genes (149): MRI1, RPL32, ALDH1L2, EDF1, CEACAM6, TPPP3, LRRFIP2, VAMP7, SPINT1, EPN2, EML2, FBN1, PRKACA, MCFD2, MFAP5, NME1, FBLN5, ACADS, SLC2A1, POTEI, EIF4EBP1, NCF4, COL6A2, FLOT1, CNPY2, LIMS1, PSMD13, PON1, ACAD8, ACTB, THUMPD1, HSPB8, RPL13A, ATP5MF, CEBPB, SEC24A, NSF, PIN1, KRT2, SORD, IPO9, DMBT1, SLC25A24, UBE2H, NEDD8, EFHD1, RAB35, RAN, MCM4, ARHGEF1, HNRNPA3, EHD1, MLPH, RPL21, TIMM8B, NNT, PRELP, LIMCH1, DTYMK, TMED4, C8B, CAD, ADD3, MX1, BCAT2, ATP5PO, AP2A1, SLC7A5, GIMAP8, ILK, PRCC, EIF5A, HTATIP2, HMOX2, ATOX1, FGA, DNASE2, MYL9, FKBP9, PPP2R5D, PLCB2, SEC61A1, PSMD7, RAP2B, RABGGTA, OXSR1, NUP205, TSPYL5, DEFA1, FHL1, S100A14, IQGAP2, EIF2B1, MRTO4, GBF1, EIF2S2, COX7A2, NUP153, ATP6V0C, TMSB10, DNAJC13, SLC25A3, QSOX1, ACSL4, RSF1, RRM2, INPP4B, ITGAX, ELAVL1, SLC2A3, ARF3, EDC3, PXDN, COXFA4, SERPINA4, RCN2, IGLL5, MMP2, TTC1, CNRIP1, SUMF2, SRP68, ARF5, TBC1D15, SLC35B2, FLYWCH2, PRPS2, PPP6R3, GMIP, CNN1, EIF2AK2, SPR, NT5C3A, ICAM3, RIC8A, COMMD3, PLPBP, THOC1, MTA2, RAB18, KRT1, LGMN, ANLN, ARAP1, PYGL, TMSB4X, ZFR, GLOD4, PSMB5
Column: CTM2-10-e106-s004.xlsx-TablaS2-Unnamed_26
Caption: Supporting Information  Click here for additional data file

Genes (27): RPL8, SNRNP70, EIF5B, SRSF6, EIF2S2, BCAS2, RPL27, SNRPD1, RPS28, SRSF3, RBM12, RPL6, PSMD7, SART3, RPL10, MRPL12, LSM7, RPL21, SRSF5, RPS8, RPS23, RPL11, EIF4EBP1, EIF3L, RPL3, RPS4X, EEF1A2
Column: CTM2-10-e106-s004.xlsx-Table_S4-Unnamed_3
Caption: Supporting Information  Click here for additional data file

Genes (65): HMOX2, NT5C3A, ICAM3, THUMPD1, BCAS2, UFL1, NOP58, RBM17, DDX5, PXDN, TPMT, THBS2, AHNAK2, HMGCS1, EIF5B, SPR, DNM1L, S100A14, SNRNP70, HSPH1, SSRP1, HMGB3, PAIP1, UBE2H, DSP, DNAJB11, SEC23B, P4HA1, PABPC4, CPS1, EDC3, WDFY1, RANGAP1, VAC14, SF3A2, TESC, ARSA, LYPLA1, ALDH18A1, CDC5L, NDUFS1, PRPF40A, ARAP1, CWC15, TRADD, CBX5, ZFR, RBM12, GOLGA2, SRRM1, SUPT5H, FARSB, DDX21, MCM6, IVL, MX1, PABPC1, SUPT16H, SRSF5, LOC102724594, CCDC47, HTATSF1, TUBB3, SRSF3, PRPS2
Column: CTM2-10-e106-s004.xlsx-Table_S5-Unnamed_2
Caption: Supporting Information  Click here for additional data file

Genes (19): RPL28, ZRANB2, SART3, FARSB, RPS23, RPS15A, BCAS2, TARS1, AIMP1, ISY1, LSM7, RPS13, PRPF4, RPL7, FARSA, RPS11, SON, RPS28, IARS2
Column: CTM2-10-e106-s004.xlsx-Table_S8-Unnamed_3
Caption: Supporting Information  Click here for additional data file

Paper: PMC7403673
